Paper: PMC12059692
Source: Rummagene, which extracts columns of genes from supplementary tables. Genes are given as human symbols even where the study used another organism, and not in the table's order.

Column: mmc3.xlsx-Supplementary_Figure_5F-Unnamed_0
Genes (6): MCL1 SLC2A3 SLC2A1 CCND1 PKM ENO1

Column: mmc4.pdf-0-Gene
Genes (13): CCND1 STAT3 MYH6 JAK2 MCL1 GAPDH MYOG PKM MYOD1 ENO1 IL6 SLC2A1 SLC2A3
